Source: Rummagene, which extracts columns of genes from supplementary tables. Genes are given as human symbols even where the study used another organism, and not in the table's order.

Genes (10): FHL2 IRS4 MAGEL2 NDN RNF41 SUFU TRIM27 USP8 VPS35 VPS52
Column: mmc4.xlsx-human_MAGEL2-Interactor_A
Caption: Supplemental Table S2

Genes (7): MAGEL2 PCGF6 TRIM27 USP7 USP8 VPS26A VPS35
Column: mmc4.xlsx-human_MAGEL2-Interactor_B
Caption: Supplemental Table S2

Genes (12): FHL2 IRS4 NDN PCGF6 RNF41 SUFU TRIM27 USP7 USP8 VPS26A VPS35 VPS52
Column: mmc4.xlsx-summary-Unnamed_1
Caption: Supplemental Table S2

Genes (32): AFDN AHCY CKB CORO1B CRKL CTPS1 DHX9 EEF2 EIF4A1 EIF4B EIF4G1 ENO1 EPB41L3 EXOC4 GCN1 GEMIN5 IFIT5 LARP1 LDHA MRE11 NASP NSFL1C PCM1 PKM POTEF RANBP3 RANGAP1 SLK TLN1 UNC45A USP7 YBX1
Column: mmc2.docx-1-Cterm_MAGEL2_only
Caption: Supplemental Tables S3–S5

Genes (12): CLINT1 CTTN DDX3X GAPDH GIGYF2 HNRNPK HNRNPU NONO NUDC PRRC2C SERBP1 UBAP2L
Column: mmc2.docx-1-MAGEL2_and_Cterm_MAGEL2
Caption: Supplemental Tables S3–S5

Genes (22): ANKHD1 ANKRD17 ATXN2L CSDE1 FUBP3 IRF2BP2 KHSRP NUFIP2 PABPC1 PRRC2A PUM1 SEC16A SEC24B SF1 TNRC6A TNRC6B UBA52 UBAP2 YTHDF1 YTHDF2 YTHDF3 ZFR
Column: mmc2.docx-1-MAGEL2_only
Caption: Supplemental Tables S3–S5

Paper: PMC8350409
